Paper: PMC9253502
Source: Rummagene, which extracts columns of genes from supplementary tables. Genes are given as human symbols even where the study used another organism, and not in the table's order.

Column: fgene-13-919063.nxml--Gene
Caption: total detected known disease sites. The information of the 17 loci is listed in **Table 2**  17 disease-related sites in the mitochondrial genome of the Daur ethnic groupND3CYTBCRND2RNR2ATP8ND6tRNA-ProND1ND4COX1
Genes (8): MT-ATP8, MT-ND3, MT-ND2, MT-CO1, MT-ND4, MT-CYB, MT-ND1, MT-ND6
